Paper: PMC6959418
Source: Rummagene, which extracts columns of genes from supplementary tables. Genes are given as human symbols even where the study used another organism, and not in the table's order.

Column: v1.xml-Table_1-Gene
Genes (10): YAP1, CCN2, GAPDH, CCN1, COL1A1, COL2A1, RUNX2, VEGFA, SOX9, ACAN
